Paper: PMC11436596
Source: Rummagene, which extracts columns of genes from supplementary tables. Genes are given as human symbols even where the study used another organism, and not in the table's order.

Column: 12672_2024_Article_1388.nxml-Table_2-Unnamed_1
Genes (12): CD163 CD68 CD80 CD86 CSF1R FCGR3A IL10 MS4A4A NOS2 OCA2 ROS1 VSIG4

Column: 12672_2024_1388_MOESM7_ESM.xlsx-Sheet1-Unnamed_1
Genes (50): BCL6 CCR3 CCR7 CCR8 CD163 CD19 CD1C CD2 CD3D CD3E CD68 CD7 CD79A CD80 CD86 CSF1R CXCR5 FCGR3A FUT4 GATA3 HAVCR2 HLA-DPB1 HLA-DRA ICOS IFNG IL10 IL12RB2 IL17A IL2RA ITGAM ITGAX KIR2DL3 KIR2DL4 LAG3 MS4A1 MS4A4A NOS2 NRP1 PDCD1 ROS1 STAT1 STAT3 STAT4 STAT5A STAT5B TBX21 TGFB1 THBD VSIG4 XCL1
